Source: Rummagene, which extracts columns of genes from supplementary tables. Genes are given as human symbols even where the study used another organism, and not in the table's order.

Genes (13): JAG1 SCTR GAPDH AQP1 SPP1 SOX9 CYP7A1 ABCB11 NR1I4 AQP8 CYP1A2 CYP27A1 ALB
Column: pone.0297285.s001.xlsx-Hep_Chol-Target_Name; pone.0297285.s001.xlsx-Cultured_Progenitor-Target_Name; pone.0297285.s001.xlsx-Isolated_progenitor-Target_Name

Genes (12): CFTR CYP7A1 GAPDH SCTR CA2 ABCB11 CYP27A1 AQP1 ALB SPP1 JAG1 AFP
Column: pone.0297285.s001.xlsx-Native-Target_Name

Paper: PMC10868823
